Paper: PMC10967846
Gene lists read by software from the paper's tables and supplementary files (Rummagene). Names were converted to human gene symbols, whatever the organism studied; row order is not kept.

Column: biomolecules-14-00358.nxml-Table_2-Gene
Genes (9): MTURN MBP TF SCD BCAS1 PLP1 MT-CO2 MOBP MT-ND1

Column: biomolecules-14-00358.nxml-Table_3-Gene
Genes (21): MT-CYB MT-ND5 MT-ND3 TUBB2B MT-CO3 MT-ND2 BCAS1 FTL SLC1A3 MTURN PLP1 ERMN MBP CNP MT-ND1 MT-CO2 MOBP FAM107A CTSB MT-ND4 CD163
